Paper: PMC10942988
Gene lists read by software from the paper's tables and supplementary files (Rummagene). Names were converted to human gene symbols, whatever the organism studied; row order is not kept.

Column: 41598_2024_Article_56946.nxml-Table_2-Nearest_Gene; 41598_2024_56946_MOESM2_ESM.xlsx-STable3-Unnamed_1
Genes (7): SERPINA1, SPINK1, WNT2, PRSS1, ABCG5, SST, ZNF618

Column: 41598_2024_56946_MOESM2_ESM.xlsx-STable9-Unnamed_4
Genes (92): TMEM181, FMNL3, EML1, SLC35D4, GPM6A, LINGO1, SERPINA1, TRAPPC9, HS3ST1, CDH23, HLA-DQB1, ME3, PPP3CA, CDH4, EFR3B, SOS1, PRMT3, LRRC8D, L3MBTL4, SLC17A2, PEMT, EIF3A, LRRTM4, NBPF1, FKBP4, PARD3B, KCND3, MAPKAP1, SLC25A21, ADD3, AGTRAP, CEP126, MRC2, MITF, ERBB4, CNST, NFATC2, HRNR, FSTL4, MAPK1, TRARG1, ANKS1B, LINC02210-CRHR1, NR5A2, SCG5, INPP4B, DYNLT5, EFEMP1, IGFBP7, BTBD16, TAF3, SRBD1, CD300E, PDE2A, CUBN, SHROOM3, SAMD7, SLC66A3, SS18L1, KRT13, CEP128, MSRA, TRAF6, CLEC16A, KIAA1549, CTNNA2, SLC35F4, SPAG16, PLIN5, PLEKHM1, SPINK1, FBXW10, HLA-DQA1, UGT2B7, PRKG1, FBL, NTRK2, GALNT17, PTCHD4, TEAD1, KIRREL3, COA1, SPNS3, ARHGAP22, SCD, TTYH3, HIVEP2, RNFT2, FFAR4, ELMO1, ABCG5, KIF16B

Column: 41598_2024_56946_MOESM2_ESM.xlsx-STable9-Unnamed_5
Genes (93): RBBP8, FSCB, RYBP, FAM53A, KIF13A, GATD3, ARHGAP27, BANK1, ANKRD30BL, GPD2, NR2E1, RASSF10, HNRNPU, ST6GAL1, SBK3, C8orf89, PRKD1, EEFSEC, CFAP46, CBX8, DIPK2A, BTNL9, HLA-DRA, PCDH17, HPSE2, TNFRSF11A, OLA1, SRRM4, PIK3CG, DEFB1, SULT2A1, TMEM191B, C1GALT1, CPA5, COL11A1, CHSY3, NLGN1, ZFTRAF1, TRPC6, MSRA, KCNT2, HTR1E, OLFM3, ZNF334, BTNL2, PXDN, ZNF596, COXFA4, MAPKAPK2, GPR37L1, ARSB, SLC35G4, ABO, HLA-B, NEK10, UQCRFS1, SALL3, MINPP1, DNAH5, SERPINA1, DHRS7, NPS, CACNA2D3, PRDM9, KRAS, TINCR, CNTNAP5, AGPAT4, FERD3L, C12orf75, IRX2, LOXL4, EDEM3, DYSF, SEPSECS, ZFP64, CHRM2, IFNW1, ALDH1B1, SCAF4, STON1-GTF2A1L, VRK2, CD274, GYPA, NRSN1, SLC24A5, SLFN5, VEPH1, SEMA4F, BTC, GADL1, TARS2, DBH
